Paper: PMC6121510
Source: Rummagene, which extracts columns of genes from supplementary tables. Genes are given as human symbols even where the study used another organism, and not in the table's order.

Column: ijms-19-02354.nxml--Subtypes
Caption: separated by one nucleotide as a spacer (DR-1 element, direct repeat with 1 nucleotide) (**Table 2**)  Classification and nomenclature of nuclear receptors (adapted and modified from [32])NR1A1[33]NR1B1[33,36]NR1C1[33,34,35][33,34,35,36]NR1H1NR1I1NR1I2NR1H4NR2B1NR4A1NR4A2
Genes (8): NR1H2 PPARD PPARG RARB RARG RXRB RXRG THRB

Column: ijms-19-02354.nxml--Nomenclature
Genes (9): NR1H4 NR1I2 NR4A1 NR4A2 PPARA RARA RXRA THRA VDR
